Paper: PMC7985363
Gene lists read by software from the paper's tables and supplementary files (Rummagene). Names were converted to human gene symbols, whatever the organism studied; row order is not kept.

Column: 41419_2021_3591_MOESM1_ESM.doc-2-RBP
Caption: µl of 2× SYBR Master Mix (Toyobo), 2 µl primers (10 µM) (Supplementary Table **S1**)  Supplementary material
Genes (11): CAPRIN1, DGCR8, EIF4A3, FMR1, IGF2BP1, IGF2BP2, IGF2BP3, LIN28A, PTBP1, U2AF2, UPF1

Column: 41419_2021_3591_MOESM1_ESM.doc-3-RBP
Caption: µl of 2× SYBR Master Mix (Toyobo), 2 µl primers (10 µM) (Supplementary Table **S1**)  Supplementary material
Genes (90): ADAR, AIFM1, AUH, BCCIP, BUD13, CAPRIN1, CELF2, CNBP, CPSF6, CSTF2T, DDX3X, DDX42, DDX54, DGCR8, DHX9, DKC1, EIF4A1, EIF4A3, EIF4G1, EIF4G2, ELAVL1, FAM120A, FBL, FMR1, FTO, FUS, FXR2, GNL3, GTF2F1, HNRNPA1, HNRNPA2B1, HNRNPC, HNRNPK, HNRNPL, HNRNPM, HNRNPUL1, IGF2BP1, IGF2BP2, IGF2BP3, KHDRBS1, KHSRP, LARP4B, LARP7, LIN28A, LIN28B, LSM11, MOV10, MSI1, MSI2, NOP56, NOP58, NPM1, NUMA1, OBI1, PCBP2, PRPF8, PTBP1, QKI, RANGAP1, RBFOX2, RBM10, RBM22, RBM27, RBM5, RO60, SAFB2, SBDS, SF3A3, SF3B4, SLBP, SLTM, SMNDC1, SND1, SRSF1, SRSF10, SRSF3, SRSF7, SRSF9, TAF15, TARDBP, TIA1, TNRC6A, TRA2A, U2AF1, U2AF2, UPF1, XRN2, YTHDC1, YTHDF1, ZNF184
